Paper: PMC4753676
Source: Rummagene, which extracts columns of genes from supplementary tables. Genes are given as human symbols even where the study used another organism, and not in the table's order.

Column: NIHMS65321-supplement-Supplementary_Tables_5-10.xlsx-ST6_Psoriasis-Unnamed_6
Caption: atopic dermatitis. Of 163 established IBD risk variants, 39 reached p<0.05 for atopic dermatitis (**Supplementary Table 5**)
Genes (22): B3GNT2 CARD14 ELMO1 ERAP1 ETS1 IFNLR1 IL12B IL23R KLF4 NFKBIA NOS2 RIGI RNF114 RUNX3 TAGAP TNFAIP3 TNIP1 TRAF3IP2 TYK2 UBE2L3 ZC3H12C ZMIZ1

Column: NIHMS65321-supplement-Supplementary_Tables_5-10.xlsx-ST7_Ankylosing_Spondylitis-Unnamed_4
Caption: atopic dermatitis. Of 163 established IBD risk variants, 39 reached p<0.05 for atopic dermatitis (**Supplementary Table 5**)
Genes (19): BACH2 CARD9 ERAP1 FCGR2A GPR35 GPR65 HLA-B ICOSLG IL12B IL23R IL6R NKX2-3 NOS2 PTGER4 RUNX3 SH2B3 TYK2 UBE2E3 ZMIZ1

Column: NIHMS65321-supplement-Supplementary_Tables_5-10.xlsx-ST9_Rheumatoid_Arthritis-Unnamed_4
Caption: atopic dermatitis. Of 163 established IBD risk variants, 39 reached p<0.05 for atopic dermatitis (**Supplementary Table 5**)
Genes (78): ACOXL AFF3 ANKRD55 ANXA3 ARAP1 ARID5B ATG5 ATM B3GNT2 BLK C1QBP CCR6 CD2 CD226 CD28 CD40 CD5 CD83 CDK2 CDK4 CDK6 CEP57 CLNK COG6 CTLA4 CXCR5 EOMES ETS1 ETV7 FCGR2A FCGR2B FCRL3 GATA3 GRHL2 HLA-DRB1 IFNGR2 IL20RB IL2RA IL2RB IL6R ILF3 IRF4 IRF5 IRF8 JAZF1 LBH MACIR MED1 NFKBIE PADI4 PLCL2 PPIL4 PRKCH PRKCQ PTPN2 PTPN22 PTPRC RAD51B RASGRP1 RCAN1 REL RTKN2 RUNX1 SFTPD SMIM20 SPRED2 STAT4 SYNGR1 TAGAP TEC TNFAIP3 TNFRSF9 TPD52 TXNDC11 TYK2 UBASH3A WDFY4 ZNF438

Column: NIHMS65321-supplement-Supplementary_Tables_5-10.xlsx-ST10_Type_1_Diabetes-Unnamed_4
Caption: atopic dermatitis. Of 163 established IBD risk variants, 39 reached p<0.05 for atopic dermatitis (**Supplementary Table 5**)
Genes (31): AFF3 BACH2 CCR5 CD226 CTLA4 CYP27B1 DLK1 EFR3B GLIS3 GPR183 IFIH1 IL10 IL2 IL27 IL2RA IL2RB INS LMO7 ORMDL3 PRKCQ PTPN2 PTPN22 RASGRP1 RGS1 SH2B3 SKAP2 STAT4 TAGAP TNFAIP3 TYK2 UBASH3A

Column: NIHMS65321-supplement-Supplementary_Tables_17-21.xlsx-TableS17_CredibleSNPs_summary-Unnamed_3
Caption: evidence of differential expression, and surveyed relevant mouse mutants (see Supplementary Note 2 and **Tables 17**)
Genes (32): ACTL9 CCDC80 CD5 CEBPA CLEC16A DUSP1 EMSY ETS1 FLG HLA-DRB1 IL13 IL18RAP IL2RA IL6R IL7R INPP5D MICB MRPS21 NLRP10 OVOL1 PPP2R3C PRR5L PTK2 PUS10 SFMBT1 SOCS3 STAT3 STAT6 TRAF3 VAX2 ZBTB10 ZNF365

Column: NIHMS65321-supplement-Supplementary_Tables_17-21.xlsx-TableS17_CredibleSNPs_summary-Unnamed_18
Caption: evidence of differential expression, and surveyed relevant mouse mutants (see Supplementary Note 2 and **Tables 17**)
Genes (21): BTLA CD207 CD5 CEBPA DUSP1 ETS1 FLG IL2 IL6R IL7R INPP5D LRRC32 NLRP10 OVOL1 PPP2R3C PTK2 REL SOCS3 STAT3 STAT6 TRAF3

Column: NIHMS65321-supplement-Supplementary_Tables_17-21.xlsx-TableS17_CredibleSNPs_summary-Unnamed_19
Caption: evidence of differential expression, and surveyed relevant mouse mutants (see Supplementary Note 2 and **Tables 17**)
Genes (13): CEBPA DUSP1 ETS1 FGF2 IL15RA IL18RAP IL7R MICB REL SOCS3 STAT5B TRAF3 ZNF704

Column: NIHMS65321-supplement-Supplementary_Tables_17-21.xlsx-TableS19_eQTL-Unnamed_5
Caption: evidence of differential expression, and surveyed relevant mouse mutants (see Supplementary Note 2 and **Tables 17**)
Genes (35): AGXT2 AKIP1 ASAP2 ASB13 BTLA CACNA1D CD200R1L CD207 CFAP44 CHRAC1 CPM ECM1 EIF4E2 FBH1 FGF2 IL15RA IL18R1 IL5 LIME1 MICB MRPS21 PKLR PRKCQ PRM3 PRORP PTK2 PTP4A3 RAB11B RBFOX3 SPRY1 STAT3 STAT6 TNFRSF6B ZNF365 ZNF704

Column: NIHMS65321-supplement-Supplementary_Tables_17-21.xlsx-TableS19_eQTL-Unnamed_15
Caption: evidence of differential expression, and surveyed relevant mouse mutants (see Supplementary Note 2 and **Tables 17**)
Genes (34): ACER3 AGPAT1 ATP6V1G2 BCL11A BRCA1 CFAP44 CHRAC1 CREBRF CTSS GIGYF2 GMEB2 GNL3 IL18R1 IL2RA JUP LMO1 LYSMD1 MPHOSPH10 MRPS21 NUDT6 NUP210L PRORP RAD50 RBM17 SAXO6 SOCS1 SPEF2 STAT6 TIMP2 UBE2Q1 WDR20 ZGPAT ZNF365 ZNF562

Column: NIHMS65321-supplement-Supplementary_Tables_17-21.xlsx-TableS20_expression-Unnamed_1; NIHMS65321-supplement-Supplementary_Tables_17-21.xlsx-TableS21_Mouse_mutants-Unnamed_1
Caption: evidence of differential expression, and surveyed relevant mouse mutants (see Supplementary Note 2 and **Tables 17**)
Genes (90): ACTL9 ADAD1 ADAMTS10 AGXT2 AKIP1 ASAP2 ASB13 BTLA CACNA1D CAPSL CAVIN1 CCDC80 CD200R1L CD207 CD5 CEBPA CFAP44 CHRAC1 CIART CLEC16A CPM DUSP1 ECM1 EIF4E2 EMSY ETS1 FAM177A1 FGF2 FLG GABPB2 HCRT HLA-DQA1 IFNG IL13 IL15RA IL18R1 IL18RAP IL2 IL22 IL2RA IL5 IL6R IL7R INPP5D LCE3E LIME1 LRP1 LRRC32 MICB MLX MRPS21 NLRP10 OR10A3 OVOL1 PGS1 PIP5K1A PKLR PPM1M PPP2R3C PRKCQ PRM3 PRORP PRPF3 PRR5L PTK2 PTP4A3 PUS10 RAB11B RAD50 RBFOX3 RBM17 REL RPRD2 SAXO6 SFMBT1 SLC2A4RG SOCS3 SPRY1 STAT3 STAT5B STAT6 TARS2 TNFRSF6B TRAF3 VAX2 WDR20 ZBTB10 ZGPAT ZNF365 ZNF704
